Paper: PMC3176242
Gene lists read by software from the paper's tables and supplementary files (Rummagene). Names were converted to human gene symbols, whatever the organism studied; row order is not kept.

Column: 1471-2407-11-358.nxml--Symbol
Caption: To further explore the intracellular effects of VEGF**1**  HUVEC genes that increase following treatment with VEGF121/rGel for 24 hours, compared to untreated cellsSELEVCAMPLAUTNFAIP3BIRC3JUNBNF-κBIαNF-κB1KLF4SCYA2SCYA4SCYA7CXCR4KNSL5NID2H2AFLSCYA11EGR1PTGS2SCD4DUSP5SAT
Genes (18): BIRC3 CCL11 CCL4 CCL7 CXCR4 DUSP5 EGR1 H2AC6 JUNB KIF23 KLF4 NID2 PLAU PTGS2 SAT1 SCD5 SELE TNFAIP3
